Source: Rummagene, which extracts columns of genes from supplementary tables. Genes are given as human symbols even where the study used another organism, and not in the table's order.

Genes (80): APBB2 APOD ATP9A B2M BST2 BTG3 CAMK2A CAMK2B CAMK2D CCL4 CD38 CD44 CD70 CIITA CSF2 CTLA4 DGKI DOK5 DPP4 DUSP5 EGFL6 FCGR1A GBP1 GBP2 GBP4 GBP5 GBP6 GBP7 GGT1 HBEGF HLA-A HLA-B HLA-C HLA-DPA1 HLA-DPB1 HLA-DQA1 HLA-DQA2 HLA-DRB1 HLA-DRB5 HLA-F HLA-G ICAM1 IL12RB2 IL22 IRF1 IRF2 IRF3 IRF4 IRF5 IRF6 IRF7 IRF8 IRF9 JAK1 JAK2 LRP8 LRRN3 LTA MT2A NCAM1 OAS1 OAS2 OAS3 OASL PIAS1 PML PRKCD PTAFR PTPN1 PTPN2 PTPN6 SGCB SOCS1 SOCS3 SP100 STAT1 SUMO1 SYNGR3 VCAM1 ZBTB32
Column: jitc-13-1-s001.docx-0-

Paper: PMC11749189
